Gene lists read by software from the paper's tables and supplementary files (Rummagene). Names were converted to human gene symbols, whatever the organism studied; row order is not kept.

Genes (14): BDNF CCL5 CCL7 CCR10 CCR2 CCR3 CCR4 CCR5 CXCL10 CXCL11 FGF10 IL7 SEMA3E SEMA4D
Column: membranes-13-00213.nxml--Molecule_in_MVs_of_NK-92_Cells

Paper: PMC9963951
